Source: Rummagene, which extracts columns of genes from supplementary tables. Genes are given as human symbols even where the study used another organism, and not in the table's order.

Genes (9): LGR5 CD47 ICAM1 KRT19 CD24 CD44 ANPEP THY1 PROM1
Column: acb-56-1-94.nxml--Markers
Caption: many kinds of cancer gene mutations were enriched in the CD133-high group (Fig. 1A, **Table 1**)  Summary of frequently mutated genes in each LCSC groupCD133CD44CD24CD47CD13CD90ICAM1EpCAMLGR5KRT19

Paper: PMC9989795
